Paper: PMC11908169 (part 9 of 11)
Source: Rummagene, which extracts columns of genes from supplementary tables. Genes are given as human symbols even where the study used another organism, and not in the table's order.

Column: media-10.xlsx-EdgeR_vs_EVEE-HvM_Flocculus_EdgeR
Genes (1942): CKAP4, OPRL1, PRMT2IP, CATSPERG, CA2, WDR62, KANK4, SH3RF3, ZIK1, FTSJ3, RORC, MDM4, RUFY2, VSTM4, CALM1, HPF1, IFT57, LIMS2, CTDSPL2, ABCA5, ETFB, ZNF782, HSP90B1, NPC2, NT5E, NPAS3, CTNND1, CBLN1, AZIN2, PHF6, TTC32, IRF6, ADGRL2, MXRA8, TSLIG1, STK38, SCRG1, PCSK9, COPE, PLEKHG5, CCDC125, MAPKAPK5, TENT5C, NSG2, GLI3, NIPSNAP3B, ESYT3, DYNLRB2, NECTIN3, IRX3, HIRA, NLRC3, CRYBG3, ANKRD23, GPAA1, MOB3A, SNAPC2, GLRA2, PRDX6, SMAD2, PTCHD4, CEP15, IGFBPL1, SLC35B4, PLEKHF1, SYNJ2, LAPTM5, CCDC85A, ZBTB41, NR1H2, TNFSF12, OPA3, THAP2, SH3BP4, PLCB2, SLC49A3, ADRA2C, ADISSP, GRAMD1B, SOX10, PRELID3B, BACE2, OPN3, B4GALT5, OGFRL1, RASSF7, SKAP2, PLA2R1, CD47, ARL9, LETMD1, ACVRL1, CENPM, CENPP, AKAP13, BMP6, CLNS1A, DOCK10, IRF3, DENND1C, PRICKLE1, PRDM2, PCP2, NRSN2, RAB3B, EVC2, MYO15A, ASIC4, DNAJC10, THTPA, STAT5B, ANGPTL6, TSHZ3, CDC42SE2, DNAL4, TSPAN1, CCDC124, KRI1, FAM174B, BRCA1, IGFBP6, RASAL3, CCDC73, NDRG1, TMEM127, HELB, LIPT2, DNAAF2, ZFPL1, RIMKLA, CLHC1, SF3B4, ZC3H3, C16orf46, NID1, MYADML2, TMEM51, RAB3C, DIPK1C, TLK2, PLAT, CHMP4B, CDC42EP1, SALL1, PSMD7, SUSD4, PCGF5, ITGB7, EPHA5, SLC9B2, CARD10, TRIM17, OGFOD2, CLDN20, UBE3A, OLFM2, BRF1, NKD1, LPP, BCO2, HYAL3, PHYKPL, PSMB10, PP2D1, RIMS4, PRKAB1, DOCK11, ZNF227, CDC42, C1QTNF12, SLC41A2, PTGFRN, PLP1, GAK, NEIL2, CAMK2B, CDYL2, RBM22, SPIDR, NOB1, IL1RAP, TMEM138, BEAN1, GPC4, MBD6, BLVRB, NME6, TRIM66, DHX58, FRMD4B, PSMA2, GPRIN3, RAD54B, PIGP, SYNE2, TSHZ2, WFDC1, CGNL1, ALDH4A1, NAA40, KSR2, LONRF2, HVCN1, LRRC53, RP9, PLBD1, FERMT3, PTPN6, SLC7A10, TREM2, DYNC2I2, AGO2, SLC36A1, NUP43, SNCG, FHL3, NGEF, SARDH, FAM3A, ZNF441, CCNA2, STAU2, PEX5L, SGCZ, SYT12, SMARCAL1, CD46, PARP12, TOP3B, YWHAB, CFAP157, DCHS1, PNPLA7, LSAMP, NAALADL2, CCPG1, SLC26A8, AGPAT4, PRC1, RNF26, CCDC157, SYNC, BEX4, NTNG2, PSD3, CEP44, C15orf61, GDPD5, STAC, MYCN, FHIP1A, AMZ2, RELL2, TCEANC2, GREB1L, DNASE1, DOK6, HACL2, TMEM132C, HEPH, WLS, SLC7A8, RNF24, FBXO10, GINS1, C2orf68, IRF8, SEMA3A, CCDC175, CTDSPL, CYP2R1, FBXW8, CAMK4, NRROS, SLC16A14, C1GALT1, BID, CISD2, GLS2, PRKCD, MORN2, ANKEF1, ZNF573, B2M, RIC3, THOC7, SGK2, ANKRD11, RASL10A, BCAS2, ITGAV, C10orf90, RETSAT, TMIGD3, PDE10A, C9orf72, ING1, FAT4, RPS5, MCM5, FAM168A, ADAMTS17, RASGRF2, ZMPSTE24, FOXN2, ST14, FYCO1, SRRM4, DDX47, DPH6, AKAP19, VAMP3, VSIG8, ZDHHC2, MOB3C, RNASE1, ANKRD28, STMN4, PRPF40B, ALG3, TFIP11, C7, FAM107A, RAB26, RGS17, MTMR10, RSPO2, TENM2, ERGIC1, CALY, UEVLD, DACT3, GVQW3, PRG4, MYO1F, CD109, TMEM106B, ADI1, AP5M1, PDE7B, PSMG4, RIMBP2, COL4A3, ELOVL7, TTC39B, SLIT1, SELENOM, SCD5, MGAT4A, ITGA9, SMARCD2, SLC5A5, ENTPD7, RRAS, ZNF414, FZR1, GLT8D1, LRRC20, P2RX4, MRPL3, USP45, AK1, KIAA1755, KLC3, GPR12, RNF170, TMEM163, OPCML, C3, PUS7L, C4orf33, NAPSA, PLEKHG4B, RAB30, ARHGAP10, FH, TMEM33, DENR, SLC25A34, CASP6, S100PBP, TIE1, TXNRD3, HSBP1L1, GLB1L, ATCAY, SRXN1, SCAND1, COL20A1, XRCC4, COL6A6, CENPO, MAP1S, NDNF, POLR2E, TRAF3IP3, LEMD1, ZDHHC1, RLIG1, GARIN5A, MTA3, CCNG2, GPT2, KY, LTBP4, ACAA2, GRID1, TRAPPC12, FAM167A, RPL15, ZNF750, GPR146, AGO3, TRIL, DDX52, BIN2, RFXANK, SLC44A3, OSGEP, NHLRC1, SUSD2, DHDDS, SIMC1, MRPL11, DUSP15, KIAA0408, RTN4IP1, CD274, MITF, RAB15, ZBTB7C, DNAAF10, CBFA2T3, KCND1, LHFPL4, SDK2, CYB5D1, KCTD17, LAMC3, ITGB3BP, ABI3, MOV10L1, HACL1, METTL14, ARMC10, C1QBP, CPXM2, UTP4, CNKSR3, STAB1, MGLL, GCK, BRICD5, KPNA5, SLC35G1, DTWD1, THSD7B, GDE1, TLE2, LRATD1, AMOT, ESAM, EFNA5, NMT2, CELF1, NETO1, ALK, RBM8A, MFAP4, GRM7, LMBR1, ERBB3, CCNJL, ABHD13, DNAI1, RASL10B, INTS6L, NRG3, MEGF8, CDC42BPG, ANGPTL2, EGFL7, ANKS3, ATF3, NUDC, STS, TMCO6, TFB2M, GLCE, ZNF217, SIPA1L2, FADD, PIWIL2, VTI1A, HMCN1, TRIM11, KIFC3, APOD, CNP, REEP5, MDGA1, ATF7IP2, RTKN, ANKDD1B, TMEM45B, TUBB6, CCDC134, XRRA1, LTK, HSBP1, PRTG, GAS2L3, BICD1, PSMC3, ABCG5, CLIC3, PDE6C, RAB11FIP1, LNP1, GALM, POU2F2, KIAA1217, DOCK8, PLEKHA7, PTGS1, SLC4A2, COL9A2, SYN1, EPS8L2, TGFB1, AGBL3, RIPOR2, HSD11B1, ALS2CL, SOX17, GDAP1, NPTX1, SMOC2, MRPL46, BCAS1, ICMT, TAL1, SLC6A9, ADAMTS4, TTLL9, ALDOA, RILPL1, FKBP5, POLB, SAC3D1, SNRNP48, DNTTIP1, RABAC1, ZGRF1, ARHGEF1, DNAJB7, MTRF1L, MBP, ZNF184, SYNM, NDUFV2, GNL3, DUSP22, CHRNA10, ZNF511, SERBP1, IL4R, GJC1, DYSF, AK9, TMEM192, C9orf85, PTPN18, MAOB, DOK1, CTDP1, ZNF740, SLC24A1, P3H2, NHLRC3, ZNF708, P4HA3, CYP1B1, ME2, CCDC159, HSPH1, TRIM21, CBX1, MN1, NT5C, CDH13, L3MBTL4, SLC35D1, HDHD2, CDS2, ANOS1, CAMK1G, IDUA, TTYH2, GCA, SH3PXD2B, C1orf56, NOP14, DGKZ, RELL1, PJVK, DENND4A, CNDP1, GDF10, ZFAND1, BSG, CAMKK1, SUPT3H, PLCE1, MAP2K6, CDH23, EMC6, TGFA, IRAK2, SACS, YEATS4, UBL3, CA12, HTRA1, MARCHF11, RBM11, ACER3, NUDT2, MOB3B, IFFO2, WNT5B, SLC30A7, HSPA5, ITGA2B, NID2, DNA2, ITPKB, ABCC3, SOCS2, LRRC46, CCDC86, MRPS30, CACHD1, DRC5, RASGRP1, IL34, DCTD, MYEF2, GOLT1B, RB1, WDR27, PDE5A, DTYMK, GCLC, EWSR1, FGFR2, ADGRF4, IKBKB, ANKRD24, PARD3B, BCAR1, PROB1, TRIM9, CDC20, DSN1, SIKE1, LSM10, CORO1A, GASK1A, MFNG, FITM2, TAB1, RHOJ, RNASEL, LIN7A, TAF10, MVP, DACT2, TUBD1, RMDN1, CTSS, RHPN1, ESR1, ZNF254, RPF2, PLD5, CMTM5, POLE4, ATP6V1C1, ACADS, GRB2, TTC4, TENM3, PSD4, ALPK3, PLAAT1, DZANK1, INKA1, SEC14L5, GATAD2B, ANKRD33B, MYBPH, ALOXE3, TMEM267, POLE, GRHL1, S100A6, SWSAP1, ZNF433, FBXL4, RDH12, RSPH4A, NEBL, SHISA6, RAD1, EIF2AK2, SGCD, PLEKHB2, CYP4X1, MECP2, SGSM3, KIF26B, ITPRIP, CRACD, PLA2G4A, RGS11, FAXC, KRABD2, DCUN1D1, TMEM121, UBE2I, RNF125, VAV2, CCNC, SYDE1, NBN, TSPO, MSI2, ING5, CA14, ZIC3, CMSS1, CDH6, C1orf198, CIB1, TMED4, SH3RF1, ARHGAP33, GABRA2, XBP1, HIPK1, HEATR5A, ELK3, QSOX2, PAG1, CRIM1, AXL, ARL5B, BST2, TCAIM, TAF9B, CDH19, IGFBP7, KCNQ1, SPSB1, BBOX1, PBXIP1, ANLN, ZEB2, CDH8, ZNF385A, RENBP, ITGAX, MTMR2, IZUMO1, RNF150, FGF12, SIX5, ARAP3, LDLRAD3, TSPAN9, SLC37A2, THSD7A, EPB41L5, RAB27A, GNB3, SLC39A12, FAM184B, BYSL, ATF2, RALYL, SYT1, IGFBP3, GPR37, ASIC3, RCSD1, HERC5, TCTN3, DNAH10, SVIL, CNMD, SDC4, ECHDC2, SLC23A3, CDH4, NICOL1, CMBL, SPAG5, COL28A1, IFIT3, RHOG, SLC41A3, KCMF1, GLDC, ZNF397, ST3GAL2, CD80, CBX5, ARHGAP25, CFAP410, SGTB, LCP2, IRAG1, GPC5, CHD1L, ZMAT5, SULF2, LINGO1, WIPF3, CDC42SE1, KCNAB1, PTPN5, PCDH8, RAD52, SCAMP1, HK2, TMEM120B, BCAN, PIK3C3, TRIM67, TBCK, IFT27, APBA2, STARD4, JAM3, LAMB1, SHKBP1, ANAPC2, PENK, MCUB, CENPT, GARRE1, DTX3L, CPOX, NSG1, CLN3, SLC25A48, H1-4, RDH5, TRIP10, ZFAND5, INF2, CAMK1, MAPK14, TNFRSF25, KCNH8, DRC1, CD4, CCDC22, ETNK2, PTCHD1, PARD6G, RASSF2, MTX3, KCNS3, IRX5, SLC26A2, SAMSN1, PRDM8, UBE2K, P4HB, NAGLU, ULK4, CD38, TEK, FAM161A, RBFOX3, ZNF23, PLA2G6, ANKDD1A, CAMK1D, KRABD4, HACD4, RSKR, ZACN, UBE2A, PRKAA2, MAD1L1, EML2, CLVS2, DNAH5, BCL11A, DDX25, TLCD5, FAM53B, ZFHX4, DNMT3B, KLHL33, CARD19, VAMP1, PLCG2, GAS7, MORN1, CDC25A, NR2C2AP, TMEM131L, SLA2, NONO, KPNA6, LAYN, RHPN2, FMN1, IGFLR1, SMAD4, MAP3K2, PXDC1, SPMIP1, IGDCC4, CEP131, HEMK2, CDH10, PHKG2, B4GALNT1, PANK3, HPS3, SOWAHC, CRIPT, ABTB2, ZFP92, RAB24, UBASH3B, HSD17B11, SHH, SEPTIN10, RBFOX2, TMEM59L, DNAJC5, ATG101, AMH, REPS2, STIL, VGLL4, EYS, COL4A4, CNIH4, CEP85L, ZNF248, AKAP3, SLC6A11, SLC38A2, SLC39A9, SDR39U1, TMTC2, SLC43A1, N4BP2L2, NTPCR, RAB3IP, SLC32A1, PTBP3, FILIP1, SLFN5, BCLAF3, CYREN, ANO5, ENO4, CTSB, PDE8A, TXNDC12, RPUSD1, ADCY7, NHSL3, PLS3, PRR5L, NEMP2, CDK8, SMAP1, TXNDC5, TMED8, C1QL1, NEFL, SYTL4, RIT2, ART3, DCC, UNC93B1, ADCY5, IL10RA, MCU, SHISAL1, RRS1, SLC35E3, RPS28, CHKB, CREB1, CYTH1, TSEN15, MAST3, PPP2R5E, USP44, FEN1, EIF3H, SMTN, PTPN4, IRX2, PYGO1, SAMD12, WHAMM, PIK3AP1, DCUN1D5, FANCC, MICAL1, FSD2, IBA57, ARV1, TBC1D2, CPT1B, PTRH1, PDLIM4, RCAN3, IRAK1BP1, LRIG3, LDAF1, IQGAP2, ARL4D, ECE1, LARS1, MBLAC1, CEP57, PKDCC, TF, MAP3K20, NLRP3, LZIC, DDX11, PIK3R5, ZAP70, SLC35D4, MRC2, NLRP1, SEC22C, CLDN11, KRAS, SIPA1, RAB3IL1, MNMIP1, AP1S1, EIF4A2, ZNF428, PXDNL, NUDT1, UNC13A, PCMT1, ITGA10, ACTN3, MPHOSPH6, PAQR3, PELI1, KLF12, DCP2, CCDC152, ST8SIA1, LRIG1, SLC47A2, PKIB, CHTF18, FBF1, EFHC1, AP4S1, TAF11, SDF2L1, RTN2, ERICH2, STX7, PRKD1, STON2, SIDT1, MGST2, HPSE, ST6GAL1, COL5A1, PACRGL, PCDH10, KATNAL2, SLC25A20, DNAL1, PER1, KRT10, STXBP2, SHOC1, BPGM, DRP2, LRRC45, MAGIX, FAM186B, GRIN3A, CDKN2B, PDGFRL, B3GNT5, MYBPC1, TP73, ACAD11, LIN7C, SH3YL1, DPCD, ZNF703, TMEM74B, SRPX, FRZB, NUDT21, SLC39A1, SHMT1, SYDE2, RSPO3, CCDC30, SFXN1, HNRNPM, FA2H, CCBE1, OTX2, NFIA, FAM131A, LRRK1, UBXN2A, CCDC82, NUBP1, NKAIN1, GNB4, LRP2BP, PHLPP1, RGR, CLK4, TLL2, CRELD1, NSL1, DDX60L, FGF14, PALS2, LARP6, MPST, DOC2A, POU2F1, PMVK, KCTD18, HEPACAM, FANCA, PHLDB3, TTLL11, VMO1, CHPF, LGALS3, PLOD2, HPCA, TMEM132D, GRM5, MAST4, CD82, FREM1, SNX15, DESI2, RND3, C7orf25, LIPE, PCBD1, RUNX1, RORA, ARAF, KLF13, PLEKHG3, KANK3, KIAA0930, SRSF4, RAMP2, ITGA8, DISC1, SFRP1, AKT2, TCEANC, ATP2C2, TBC1D8B, GPATCH2L, KALRN, PDE1A, ASH2L, LAMB3, PTP4A1, RBM41, PNLDC1, ARHGAP9, CREBL2, SCRN1, IGFBP4, KNSTRN, IGSF11, MASTL, RNF144A, LYRM7, SERPINB9, SLC35F5, CREB5, ACSS1, QDPR, AVIL, ITPKA, POLR3G, PRX, DEGS2, SLX4IP, TPP1, NDST4, GPSM2, CASZ1, GPR180, TAX1BP3, NOS3, TBC1D16, RASSF4, ZNF571, ATR, CLSTN2, MTERF2, IGSF3, ZNFX1, CALCRL, GLRX, TBL1X, PHF7, TMED9, IZUMO4, ST8SIA3, PLAG1, MTHFD2L, LSM6, TRDMT1, MCM4, PGPEP1, SLC25A43, RUNX1T1, RASAL1, MATK, KIF26A, PTAR1, TAPBPL, SYTL3, PRCD, DAPK1, C1orf159, SS18L1, FARS2, PRAG1, KIAA0513, TRADD, ATP2A3, CCDC89, GGACT, SLC38A1, MKX, CACNG4, COPS7B, ABLIM1, CIITA, MYOF, GSG1L, ZBTB8A, KIF13B, DHDH, FAM89B, DAZAP2, BANK1, SLC5A2, MXD1, RNASEH2A, CCDC28B, WNT2B, TAF1A, DZIP1L, ANKRD31, SREK1IP1, RFX3, TYW5, FGD3, CHST9, ZDHHC22, ABCC2, SGCE, PROCA1, ROBO4, STK10, MSANTD1, KHDRBS3, ACSBG1, CFAP99, LYSMD3, METTL5, HTR2A, PBLD, DCBLD2, RACK1, RSPH1, MANF, TEDC1, VAMP4, SLC6A5, MMP2, GARIN6, KCNQ5, SOWAHB, STC2, MYO10, MAP1LC3A, NME9, GPX4, COA1, FOXP3, GPSM1, GFOD1, CCN2, HYDIN, ZNF423, ATG4D, TFAP2E, ZNF382, PLCD4, CYP46A1, SNX32, LOXHD1, METTL6, SDSL, SPG7, GMNN, SLC2A5, C1QTNF2, PRKCQ, FBXW9, ZNF358, TANGO6, LYPLAL1, TBL1XR1, HMGCLL1, MICALL2, HAS3, DTNBP1, FBXO36, NSUN7, CYP2J2, TTC36, TM6SF1, DNPEP, TMEM229B, TMEM232, ABCC9, PODN, HCLS1, SASH3, TNRC6A, FGFR3, TP53BP2, CEBPZOS, CENPQ, CAT, TAGAP, PPM1L, CDON, GNPDA2, AKNA, PHACTR1, TNFRSF1B, TRAF1, HERC6, CSF2RB, NTRK3, PRICKLE2, ARHGAP45, STK32A, MXD4, MAN2B1, SLC8A3, ANXA1, TMEM229A, SH3BGRL2, CIMAP1B, SGPL1, CHST15, LIPG, MBOAT2, ARMC1, GRIP1, PPP1R12C, PKMYT1, KCNT2, MIEN1, CAV2, LYAR, SLC9A8, MRPL4, PALM2AKAP2, TIMELESS, ANXA3, ZC3H8, CCDC92, ATP6V1B1, ALPL, LOXL3, ZNF689, HAUS7, PSMC5, SLC46A3, CTTNBP2, WNT7A, TMED1, MMGT1, TCIRG1, ARSA, OMD, S100A13, SLCO4A1, DAAM2, PEX11G, ITPRIPL2, MAP7D1, TST, MCTS1, SCN3B, NOTCH1, AHRR, KLHL4, IMMP2L, TCN2, PGLYRP1, FNDC5, LIAS, TMX3, TLR7, ACVR2B, PLK4, FUCA1, LSM12, OIT3, RAB33B, IP6K3, CHRNG, OGG1, SYNPR, ZNHIT2, DGAT2, AGA, PCSK1N, GATD1, SLC45A3, CHCHD6, LAMTOR3, RBPMS, SEMA3F, MID1, SORCS1, HYAL1, DDAH1, TOR1A, ARHGEF19, PTK2B, PALD1, RAB4A, TMEM18, CAND2, TBCD, CD68, PARP9, MTUS2, PRKAA1, CCR10, ZNF655, ITGB4, LCP1, BDH2, PLEK, NR2C2, ORC4, SAR1B, TAF6L, ZNF385D, CSPG5, CHCHD7, ENPP2, PELI2, TLR3, GEMIN6, FBXL7, CAVIN3, GABRB2, SOCS7, TPMT, TSPAN18, ACSS3, EMC10, NRIP3, ZFAND4, INHBA, ACE, ESR2, ARID5B, CDC6, APLF, SCN9A, MCFD2, UCK2, NEXN, IFT20, FAM3C, PIR, CRK, STRN4, EIF3F, NTNG1, WDR54, KASH5, GPX7, USH2A, GRID2IP, LYL1, RCOR3, MELTF, RDH10, COL13A1, BSCL2, PPIC, GPALPP1, CACNA1E, RAB37, SCARF2, ATP8B4, ABHD3, CNNM1, SLC4A5, MAL, KCTD2, MSS51, CRTAC1, KRR1, GUCD1, SPARC, THAP6, HSD3B7, PTPRF, WNK4, DCUN1D4, NDUFB10, DAO, MARK3, UBE2S, LURAP1L, XRCC1, CTDSP2, CCDC102A, TPX2, SMC6, DTWD2, LCA5L, PRKAR2B, CBLB, PLEKHA2, MYBPC3, EIF3L, MXD3, CD9, FBXL20, MATN2, ULK3, PTH1R, PLIN3, SPP1, PCDH7, USH1C, VSIG10L2, IMMT, ZDHHC21, CD276, ATRNL1, FAH, CYBA, KIF7, SYT17, BLOC1S6, RPS21, DNAH7, CCDC167, PLEKHH1, EYA2, SCAMP5, PGBDF, ZNF664, MOK, NPPC, S1PR3, NTMT1, DDR2, C5orf24, SLC43A3, GK5, CEP57L1, LRRFIP2, FOLH1, NXPH3, STARD13, KDR, MSX1, PPIB, LCA5, LIN37, VRK2, UQCC2, EME1, DNAI7, CCAR2, FOXK1, PPP1R12B, CADM2, THPO, LOC730098, XPC, CACNB4, DGKG, CRACR2B, LRP4, FGD5, GPR68, SNTG1, UBTD2, UQCC1, TMEM65, KLHL5, OPALIN, GLDN, CCDC191, EDNRB, FCSK, CCDC15, COMMD2, COL12A1, PRKD2, TRMT11, SHROOM2, ATG12, SP5, TUBE1, EIF2B1, AKAIN1, ABCA1, GALNT6, CEP78, MAZ, BRSK1, ZNF483, NLRC5, NUP160, SLCO1A2, EPB41L2, PDZD4, ADRB1, RRH, PEX10, EIF2AK3, PIGL, PRSS36, SLC45A1, VSNL1, RAB8B, FES, SUSD6, PAIP2B, WSB1, SEMA6D, SHROOM4, ADAMTS8, KLHL3, LACTB2, HNRNPA2B1, FYB1, MAPK1, COQ2, VWDE, KIF6, TICRR, TPGS2, CDV3, SLC30A4, GABPB2, ADA, ZNF410, TYMS, ZNF81, ACBD6, CALR, RIMS3, ANAPC1, RNF182, ITGB2, ATP1A1, GNAS, PPP6R1, EBF4, AVPR2, GFPT2, C1orf21, NME7, EEIG2, MAMDC2, PCDH12, BNIPL, CLOCK, TMEM53, CYP27A1, CFAP263, NINL, RIN2, NEURL2, DNAH9, NHSL2, RRBP1, EMP3, MYO5C, RRP15, PI16, KCNA2, SCLT1, KLHDC10, SLX9, CCNB1IP1, RNF122, BCAR3, POLQ, PDIA6, MAX, ZNF214, ANP32B, XKR8, CNOT7, PALS1, CLEC3B, TRMT112, PLK2, CACNG3, ITGAM, ATP13A2, YIPF6, MAN2B2, CHMP2A, RHBDD1, CUX2, ZNF516, TUBGCP2, FAM227B, TJP3, RANGRF, ZFHX3, CHRD, HPN, LOXL2, SLC38A6, RRAD, YEATS2, PDZRN3, GPLD1, TPCN1, ZNF124, CSGALNACT1, OGN, FKBP7, TPH1, HBEGF, IFI16, PFDN2, PARD3, DGKH, RNF128, FUT9, PADI2, LMO7, LMO2, PLA2G15, FHOD3, ODR4, EIF6, NTSR2, SLC16A5, TMEM44, MRPL38, VWC2, FBXO2, RAB2B, MTMR3, CCDC154, SLC43A2, RADX, SNX13, UBXN7, RHOBTB2, COX11, SPATA6L, GABARAP, SNAPC1, GNAI1, SYCP2, SPI1, GMIP, ADAMTSL3, CCN1, RBX1, SCCPDH, LRP11, WSCD2, RBBP9, KDM4A, LIMA1, CYP17A1, ANXA11, RAP1GAP2, EFHD1, ELP4, NUP54, ZNF77, FASTKD1, INHBB, LDLRAD4, LIN52, VXN, RLBP1, ADGRB1, TPPP3, DLC1, NQO1, FXYD6, CNOT2, ENOX2, PPFIBP2, PLD1, VAPA, MYO1E, DIRAS2, DISP1, HAPLN3, MERTK, NINJ2, ELMOD2, RPS6KA5, PSMD14, SERPINI1, MTBP, MAPK3, ATP11A, ZDHHC3, EGR1, C22orf23, SEMA3B, EIF2B3, POLR2H, PKDREJ, EIF2A, LDHD, GLB1, CCDC81, LSM11, ARHGEF15, TRIM13, FOXRED2, SLC3A1, COCH, ADSS1, GHRL, SLC7A9, PYGM, EPDR1, EIF3E, SLC11A1, ARMC7, APLP1, HDAC10, BMPER, REL, ZBTB37, BICC1, ANKMY1, ICA1L, UTP20, SLC30A9, QTRT1, MET, EPHA7, TGFBR1, TSPAN11, ITPR2, SORCS3, PLPP5, NGFR, CAPG, TCF7, LRP5, METTL8, U2AF1L4, RNF115, TCF7L2, YIPF4, MORN4, IL13RA1, LPCAT1, CARS1, MALT1, ELP2, NCF2, PLEKHG1, RPS11, BAALC, USP46, SRR, ZNF704, CCNP, PSMB6, CACNA2D3, RCHY1, RPA2, THBS2, ARID5A, EVPL, IGF2BP2, N4BP3, MKRN2OS, LRRC57, EMID1, IKZF1, EPHA8, SEMA3C, CTSC, TCTN1, WDR82

Column: media-10.xlsx-EdgeR_vs_EVEE-HvM_Vermis_EVEE
Genes (733): CSTPP1, PRC1, TBX18, GCA, FOXK1, SPG7, SAMD10, MED29, HEYL, GEMIN6, ZFAND1, UTP4, MRPS30, DUSP22, OPA3, MGMT, CNOT7, PDXK, ITGAV, RBBP8, CREB5, PTPRO, TRAF3IP2, CTSH, GDPD5, ATXN1, PLEKHB2, FH, SEMA4C, RASGRP2, CCDC57, NTF3, CALM1, EWSR1, MRPL38, USP44, EPDR1, TMEM120B, CHKB, PRLR, CD164, CA12, CCDC134, C9orf72, SIX5, PPIB, CENPT, YWHAB, RAB30, RNF115, SEMA3C, DPH6, RB1, ECHDC2, NTPCR, PLCD4, GREB1L, AGT, LAMB1, HSD3B7, BASP1, TOP3B, LDLRAD3, CFAP263, LDLR, STUM, SLC45A3, VSTM4, SGSM3, RIMKLA, TMEM33, CBX5, MKX, PROSER3, RCAN3, MVD, LSM11, DNMT3B, CAMK1D, CYP17A1, SLX4IP, PGGHG, ZNF397, LMO4, LARP6, CCDC159, SYNC, F13A1, DISC1, NUP160, SLC49A3, LIPT2, TRIM9, PIGL, PTRH1, PDZD2, ANKDD1A, MANBA, PLCE1, HCK, GPRIN3, DTWD1, AGPAT4, COL4A2, P2RX4, RALYL, DMTN, GRB2, STX7, PLPP5, DCUN1D5, RNF24, BNC2, CACUL1, OPRL1, ZNF433, ITGB7, TCEANC, CNTN5, IFT20, C22orf23, MORN1, CRB1, NTSR2, EPHB6, CENPP, NEK7, METTL5, METTL8, MTX3, CDH10, AKAP19, CARD19, WDR49, ATP6V1B1, CEP78, TENM3, RACK1, PCDH7, UPF3A, ZNF410, HSBP1, TAX1BP3, RALB, ZDHHC21, SVIL, CBFA2T3, ZNF23, SGCZ, RAD1, FASTKD3, METTL14, PHLDB3, TFIP11, N4BP2L2, AK1, ZNF394, WNT2B, ERGIC1, ZNF573, SNN, LHFPL4, PDIA6, MCM4, LRRC75A, RGCC, B2M, MMGT1, CACNA1I, PRKN, SRRM4, MSANTD1, ANKS3, AAK1, CTNND1, SH3PXD2A, KRABD2, DIRAS2, MNMIP1, CPT1B, C1S, INO80E, RNF180, SRPX, BTD, SOWAHB, RCBTB2, FHIP1A, TMEM18, FMN1, MTRF1L, CLSTN2, MOK, TXNDC17, RANGRF, ZNF559, METTL6, COX11, ZNF124, PLPP4, SLC35E3, MAPK13, KCNN3, MINDY4, FBXO10, UBE2A, MED6, DDAH1, ATP11A, NME7, NTRK3, CDYL2, SUPT3H, GAS7, ARSA, GRB10, NOB1, ITGA2B, RLIG1, SPNS1, CHST7, RAB3IP, RAB11FIP4, PCGF5, CMYA5, NEXN, ASH2L, LOXHD1, DHDH, F2, GATM, CFAP157, ABLIM1, DDX47, FBLN1, EFHC1, BCAR1, LRFN2, SLFN5, AP4S1, GPR87, ROBO1, FAM114A1, EIF4A2, GOLT1B, TUBGCP2, LAMB3, HPS4, LAMTOR3, RAB31, TREM2, CIMAP1B, SLC37A2, PELI2, UVSSA, SLC39A14, SGCE, SFR1, PPP1R3G, HMGCLL1, ALS2CL, GPX7, RORA, MET, LPP, CRACR2B, ARL5B, ITGB3BP, AP5M1, CLVS2, PDE10A, TNRC6A, SNTB1, FAM131A, ZCCHC24, NEBL, PACRGL, MTMR11, ZDHHC22, ATP8B4, GLCE, TBC1D16, TGFBR1, APBA2, TMEM232, FHL5, CA2, MAPK1, ITGAX, RAB3C, POU2F2, CA14, PRG4, FBXL12, HEBP2, PANK3, TUBE1, CCDC125, RDH12, KLF8, CTDP1, C15orf61, IGSF1, CDS2, GAPDHS, TMEM163, NFIA, BSCL2, ARHGAP22, BSPRY, SYNPR, C2orf68, PCBD1, KIAA0408, RGS11, AK9, TMED8, TMEM138, MEGF8, CBX1, SLC35F5, DGKH, FAM167A, THTPA, TXNDC5, CLDN20, MTMR10, KCND3, VWC2, MAP3K20, EMC6, PSMB10, PTBP3, SMAD4, S100PBP, CNIH4, UBE2K, SYT1, UNC13A, C7orf25, ELMOD2, PSD3, SAMD12, MCFD2, PYGO1, MAP2K6, CDC42, ACAD11, TTC4, GJC1, SHISAL1, CALCRL, IMMT, HPS3, IL10RA, TAGLN, LDLRAD4, USH1C, CDK6, SNX15, SCRG1, RASSF7, NME6, PIGQ, C11orf96, GLS2, DSN1, HDGF, CIITA, IFT27, SIMC1, GID8, LRIG1, KCNH7, LIN7A, GK5, KANK3, C16orf46, GAK, DAZAP2, DAO, TCEANC2, TUBB6, ABR, KAZN, UBTD1, HADH, KCMF1, GLRX, CD109, ADI1, LUZP2, TMEM229B, IP6K3, HRH3, RNF144B, COA1, CRELD2, COL8A1, MRPS25, SLC30A4, NMT2, LONRF2, TNR, SLC22A13, CDC42SE1, UBXN6, PARVB, TMEM65, ANXA11, SMARCD2, MID1, MSI2, YIPF4, POU2F1, REEP5, CSRNP3, CLDND1, GPATCH2L, SIAH3, FAM107B, RAB15, DAB1, THSD4, AHRR, A2ML1, MAX, VAMP3, OTUD7A, SLC2A13, RPS11, AQP4, TGFB1I1, HIRA, SNAI2, ABCC3, LRRC53, ME2, OAF, ACER3, MAMDC2, IMPA2, CTSB, PLP2, COLEC12, ALDH1A2, NDUFB10, ZFAND5, CFAP221, LSM6, NEIL2, SYNPO2, RNF150, KY, NKD1, RFX3, DLC1, CAVIN2, NHSL2, LPCAT1, MTHFD2L, PRMT2IP, DOCK2, PLXNC1, GVQW3, ACKR5, GDF10, CRTAP, ESR1, SUSD6, PRKAA2, ELL3, LRRC57, UQCC2, CHDH, GCLC, SLC9B2, JAM2, SLC4A5, STK4, PGRMC2, LNP1, FGFRL1, LRRFIP2, FAXC, PLK4, TRIM13, RNF114, PFKL, HIC1, DGKG, FAM3A, TAF11, SLC7A11, PRRX1, IRAG1, EIF3H, LRP11, A1BG, SLCO4A1, COL6A2, CHRNA10, CREBL2, METTL25, ACOT11, PRR5, ENOX2, HNRNPA2B1, PRELP, TSPAN9, NCAPG, PLXDC2, HS6ST3, SHOC1, UBXN7, GSTZ1, KCNQ1, TCF7, TCF7L1, MRPL46, KIAA1755, ISOC2, RAD54B, CRIPT, CEP131, UQCC1, NUDT16, ENDOD1, REEP2, TAF9B, HINT2, PTPN18, EXD3, MAD1L1, RBM22, COTL1, CACNG8, TMEM196, ZFP36, WIPF3, MBOAT2, SOX4, XKR8, MGAT4A, CAPZB, RAD52, SLC4A9, SHISA6, TMEM127, CD47, INTS6L, GPR12, SOCS7, DNAL1, GLRA2, RAB24, ST8SIA3, ARMC10, MICALL2, BTG2, STXBP6, S100A6, DPYSL2, ZNF214, TTC12, ZFPL1, LSM12, IL17RD, COL4A1, C1QB, LRP2BP, GNL3, RAB27A, PUS7L, GNG4, OGFOD3, PPM1L, ZC3H3, SDSL, RASSF3, ADAMTS17, FUT9, PTAR1, VSNL1, TMEM106B, CMSS1, COL1A1, ZBTB37, ZACN, MAGIX, CYB5D1, SRXN1, IGFBP4, LSAMP, GFOD1, LRATD2, SLC39A9, TM6SF1, PTP4A1, OPCML, SLC35G1, JPH1, IMMP2L, CFAP119, PSMG3, PDLIM7, TMEM229A, PCMT1, FKBP1A, UBTD2, SYN3, CADM2, THBS1, PRKAG2, RAP1GAP2, CEP57L1, TRDMT1, ABCC9, DNAL4, SLC35B4, MXD1, CD68, OGFOD2, IGFBP6, MACROH2A2, GNAS, NTNG2, PAG1, FAM53B, COPS7B, MTMR3, IRF3, HCLS1, PGPEP1, ICA1L, RAB33B, SLIT2, COBL, SREK1IP1, FBLN5, CD80, INSM2, NME5, RASSF4, NDUFA10, ASIC4, DEGS2, SMAD2, PAWR, ATP1A1, MCTS1, ENTPD7, DIPK2B, MALT1, GABRG3, CEP20, EYS, ZFAND4, BEGAIN, C1orf21, HSPA14, RNF144A, ACVR2B, CDC6, LRRK1, PERP, ANXA3, SRSF4, NRSN2, PTPN14, ATG12, RIMS3, HEATR5A, CHD1L, CHRNG, CYP2R1, CDC42BPG, STN1, CDC42SE2, RDH5, UBL3, NME9, CAND2, PGLYRP1, VXN, OSBPL11, CCDC89, DNAJA4, RGS17, SLC39A1, C15orf62, OGFRL1, TMIGD3, SLC43A2, SEC22C, ALPL, GABRA2, LRRC9, EIF3F, ROBO3, WWTR1, NR2C2, DOC2A, ACOT8, RAB3B, ESR2, CDH4, FGF14, DNAH5, TP53INP2, PRAG1, GATAD2B, KSR2, C1QBP, PLA2G15, NSL1, OTX2, PODXL, SLC41A3, FBXW9, TRIP10, CHST9, ZNF385D, BCAS4, MATK, GABARAP, ADAM33, RTN4IP1, PRKCA, ILDR2, DDR2, MR1, TENT5A
